Gene lists read by software from the paper's tables and supplementary files (Rummagene). Names were converted to human gene symbols, whatever the organism studied; row order is not kept.

Genes (2257): ATXN2L, LGMN, MRPL13, ETFB, LEPROT, BRIX1, MLC1, SP100, TMEM258, RPL12, HNRNPA3, FABP4, HLA-A, TXNL1, PEX3, FAU, PSMD6, CNOT2, MYO1F, ITPA, SMTN, CREM, FTH1, APLP2, TPST2, ANTXR2, IWS1, MARCHF2, PARVB, CD27, WDR26, ERP29, NAPA, SELL, ARMC8, EIF2B4, SMIM5, H3-3A, CEP350, TSPAN3, INTS10, UBE3A, ACRBP, HUWE1, PDIA3, STX1A, CCT7, IARS2, VCL, YIPF3, DIS3, SAFB2, GNAO1, CLEC1B, DCTN2, TUFM, RBPMS2, RIGI, MINDY1, ARID4A, IL7R, DNAJC16, CYCS, DDX39A, EXOSC1, SEPTIN4, TPM2, STT3A, MICOS13, NPRL2, ITGB7, ZCCHC7, CDK5RAP1, PARVG, BCAS2, GDI1, MED10, EIF2AK1, BECN1, FMNL1, KLRB1, GTPBP4, CYLD, CAVIN2, HK3, PRKAR1B, LSM5, PDCD5, FCER1G, IFI27L2, RNF14, RPS3, WASF1, RAB13, EIF5, RASA2, ANXA3, CFAP161, ASNS, ELP1, SNRPB, ATP6AP1, LSM6, ANK1, UBE2L3, FTSJ3, DNAJC13, MYLK, INTS11, TAGLN2, CLK3, TMX3, ATP5F1A, AMFR, SSB, DYNLRB1, OPTN, WIPF1, ATF4, EED, SAT2, LBR, ITK, ELK3, EBP, CTNNAL1, CD36, NFE2, CUX1, BUD23, ATP5MG, SNCA, CRYM, FBL, GSTM2, RTF1, TPM1, PCTP, COQ4, BPTF, MEI1, MED4, TBC1D13, FBXO38, SAP30BP, VWA5A, WBP2, CDK5RAP3, LILRB1, CLPX, SUSD1, RPL7, CPLANE1, KIF3C, NUP133, GBP5, KLRD1, TIAL1, LGALS12, SYNE1, MAP1B, PTGIR, YIF1B, QSOX1, AP3B1, RBM18, CCDC66, TXK, ARPC5, EIF1B, NPL, FLNA, TSPAN2, ZCRB1, ZNF367, CYB5R1, ASCC3, FKBP11, LEO1, ADD3, RAP1B, DERA, TBCB, DNAJB11, SH3BGRL3, NAA50, C15orf40, FARS2, LSP1, USP15, ANKRD36B, MAPRE1, PMPCB, MED13L, SLIRP, CEP290, FASTKD4, DDX27, WDR13, USP8, STIM1, SLC9A9, MFAP3L, TALDO1, OST4, MAD1L1, KAT7, PGAM1, GTF2A2, CENPT, PDIA6, PABPC4, RHOC, TRAF7, IMPDH2, MIF4GD, WDR7, TMEM131L, TCTA, PRPF38A, ABCD4, ATP5IF1, PAIP2, SNRPF, HMGN3, CCDC25, SH3TC2, GRTP1, EEF1D, ADK, CALM3, ITFG1, RPL22L1, UBE3B, TRAF3IP3, HLA-E, CLEC2D, IVNS1ABP, CALM2, HM13, UBE2J1, RPL38, DDX56, CTNS, LAIR1, ITPRIPL2, CWC22, ABCA5, ZFAND2B, GPN1, CUTC, VDAC2, TMEM147, RPL7A, RPS21, HSPA9, DNAJB12, DDX1, MLLT3, SPDYC, EXOSC8, NUDCD2, OSTF1, LYAR, ISCA1, MBOAT2, TSG101, STT3B, CPVL, EFHC2, CFL1, RBM17, FBXO7, COX6B1, NIPSNAP3B, MS4A6A, CERS2, VDR, GMPR, SMCHD1, DTNBP1, PKIG, KNTC1, SLC38A12, MRE11, SKAP1, BUB3, SH3BGRL2, TBCA, SSR2, TUBB, NID1, SERPINB6, CYB5D2, RBM25, NIPSNAP3A, ABCC5, MNAT1, TMA7B, RUFY1, UBC, SH2D1B, RHOH, SGMS1, PAN2, SSH2, RPL18A, TTC17, MYOM1, RELCH, MAOB, NCOR1, CMC1, COMMD1, IVD, SLC35D2, SPTAN1, HOOK3, PPDPF, RNF19A, LYRM1, TXNL4B, TMEM43, YPEL5, RPL22, DENR, SEPTIN6, PCF11, CLNS1A, IARS1, NKTR, HPF1, TLE5, RPL32, NPM1, RNASET2, RAB6B, SERINC3, KRR1, ADGRE5, IPO11, KIAA0513, ITGA2B, SIRT2, GOSR1, HSPA4, MTO1, SNX1, ASNSD1, ADIPOR1, TFPI, CYB5B, ERGIC2, SMAP2, SNRNP200, TLN1, ATRX, GNL2, KLF6, SERPINB1, CD160, VPS37A, SELENOK, SEC11C, CD84, DRG1, ZRANB2, HCFC1R1, ZNF638, STK10, CTSS, PLOD2, ESAM, SKIC8, NUP155, GK, PLTP, VCF2, CASP8AP2, MAN1A2, SSBP1, SPARC, CEP95, CSTPP1, SYMPK, RPS25, BBLN, RPL29, LCN2, TBXAS1, MYO3B, THEM5, DICER1, PPIL4, ARAP2, ARB2A, GPAA1, KIAA1191, ABLIM3, HDGF, PARK7, AP2M1, MRPS15, SERF2, LIG1, SYTL3, ASB8, CYC1, DCAKD, SP2, FKBP2, TEP1, CYB5R4, TMEM50A, G3BP1, SH2D3C, LMNA, TMCO1, RPL37A, SYNGR2, KDM5A, BIRC3, UQCRC2, NACA, BAZ2B, KPNB1, VIM, CEP20, KMT2E, MTURN, LGALSL, ANKZF1, NUDT21, CANX, RRAS, DOCK10, PATJ, RPS19, ITM2A, FAM133B, WASHC3, APP, MAN2A2, PIGK, LSM1, ANKRD17, CFLAR, PTPRC, APMAP, SRRM1, VIRMA, DGLUCY, HTATSF1, FYB1, EXOSC10, PSMB8, PILRA, USP33, SNRPB2, LRP12, PTK2, ATP2B1, TMX1, UIMC1, BMP6, MRPL55, PDLIM7, BEX3, MOB1B, TRAPPC1, PIP4K2A, XRN2, PCMTD1, NHP2, IFNGR1, PSMA3, BAZ2A, HOPX, EGF, SAMD9L, SLU7, NADSYN1, FOXP1, PUM3, RNF24, MRPS18B, IL2RG, PTPN6, MRPL22, COMMD7, CMTM5, RHOA, PGK1, EML4, NOP58, NXF1, SREK1, TOMM20, RPL7L1, EP300, REXO2, SUMO3, TMBIM6, USE1, B2M, SRP14, NUCLEOLIN, LIPA, ATP6V1F, EZR, ARF5, GSTO1, TBPL1, RPS15, TMEM230, RAB11A, ADAM28, MTMR12, FERMT3, BIN1, ILF2, CCDC69, GLIPR1, STON2, CALCOCO1, ORAI2, CUTA, ZZZ3, SNX29, MYO15B, AP1B1, LTV1, GLA, IBTK, CLEC12A, PTPN18, MITD1, THYN1, ACTB, HMGB1, CHLSN, SUGT1, RPL19, GIMAP5, FCER2, PCNP, GATA1, NKAP, SEPTIN11, PHKG2, G6PD, SCYL2, DPY19L1, FCRL3, THADA, PAK1IP1, TNS3, TMEM11, GADD45A, SYNE2, TRAT1, BRK1, FASTKD2, MS4A1, IFI27, DEFA3, PSTPIP2, NBPF3, CALM1, RNF6, AIP, POLR2F, PPP1R14A, TOP2B, LEF1, HBQ1, NUMA1, CYBA, AKR7A2, ROCK1, RESF1, MMS19, GNLY, MEIS1, RPLP2, CHMP5, DDX17, TRIM28, C11orf58, N4BP2L2, SRRT, WIPI1, POLR2G, AKTIP, EIF3K, LOXL3, RAB32, DAPP1, SMARCC2, PNISR, ERAP2, RPL6, GNG11, CPSF1, THEM4, ANKRD36, DDX24, DAB2, DCXR, HTATIP2, NFIB, JAM3, NUP210, RPS24, CD55, PDE5A, DOCK11, TENT5C, FRMD3, ACER3, ARNT, TMEM131, CWC15, PLIN3, HLA-DRB1, CD59, MTDH, RPL27, NDUFA6, CDS2, HPS1, SRSF3, MPHOSPH10, KANSL2, SSX2IP, UBLCP1, PARP1, PPP4R3A, CDC5L, EEA1, SMARCB1, XAB2, TNFSF4, STOM, PKM, UNC45A, ZDHHC6, ELP5, TNRC6B, CLU, IDH3B, CARD19, ATP11A, SEC63, LARP7, ADA, PIM2, MINK1, ERAP1, NPRL3, ATR, RAB4A, UQCR10, SKP1, RAB10, ADCY3, SLA2, VAPB, SMARCAD1, ABCC3, VPS26C, PTMA, PRPF31, DSTN, SELENOW, DNAJC10, FTL, TANGO2, CASP8, EPB41, BIN2, VPS13C, DHRS3, CAND1, RPS5, RIF1, RPS6, PCM1, IL32, CDC25B, MDM4, EEF2, SEC16A, METTL5, RANBP1, SLC10A3, CARS2, SPTLC1, FCHSD2, IP6K2, OSGEP, TBC1D4, CCT6A, HSPD1, APRT, VPS8, SRP9, P2RX1, ARID5B, ANP32E, RPL10, ARID4B, SLC17A5, PFKM, TGS1, EGFL7, NPEPPS, FAM162A, PLXDC2, RCOR3, FOS, CD19, YWHAQ, TOM1L1, RPS27, ALOX5AP, SYNCRIP, RAB6A, MRPL1, GASK1A, SRSF6, ICAM3, RPL23, ALDOA, FKBP1A, MRPL11, EXOSC9, ZRSR2, SH3BGRL, PACSIN2, FANCA, PTPN22, HMG20B, CETN2, TOPBP1, LUC7L2, CTSH, NOC3L, FYN, VAMP7, AKAP19, CMPK1, RAB29, ANO6, TRAPPC8, EIF3H, BTAF1, IL10RA, NENF, SERPINI1, ESYT1, YWHAZ, TRPM7, SAMD3, RPL9, PRDX5, AOAH, CDK5RAP2, ATP5MC2, RPL13, AK3, EIF1, MCEMP1, ATP6V0A1, ARMCX3, UBE2D3, TM4SF1, KLHDC8B, SRI, F2R, NR2C1, HLA-DMA, CLN8, TYROBP, UBTF, TMEM91, LCK, FAH, NDUFV1, MFSD2B, CDK7, FCN1, KCNMB1, SNRPD1, NEDD9, XRCC5, MYDGF, NEK4, FCMR, MBNL1, TST, PPWD1, CTDSPL, BLTP1, PPM1N, IL16, DRC8, SREK1IP1, CRYL1, RFC1, CYP20A1, ATP6V1G1, ATP5MJ, DDX46, PPP1R10, SAAL1, SMARCC1, PDCD10, CD86, RPS13, MPC2, ISCU, TMED3, DRAM2, PDLIM5, MAP1LC3B, BLTP2, PHF6, ZFC3H1, PTPN2, NME4, HNRNPDL, RICTOR, BCAP29, DCAF6, ARHGEF1, PF4, CYTH1, SERBP1, CENATAC, INTS3, TSTD1, FNBP1, RAB31, APBB1IP, MPHOSPH8, HLA-DRA, NDUFAF3, CR1L, MEAF6, TMSB10, STMN1, HIGD1A, TTLL7, SRSF2, NFATC3, BCLAF1, NDUFA1, TBC1D20, NAA16, RPS18, RAB11B, LEPROTL1, SELPLG, NAXE, CWF19L2, FCER1A, ZC3H15, DNTTIP2, CD2, SWI5, TMSB4X, CTSW, LGALS3BP, FAM32A, USP16, RNH1, TCEAL9, DHCR7, UQCRH, MARF1, SZRD1, FLII, CIAO2A, RPS16, CWC27, VCP, TSPAN9, RHOBTB3, AIG1, MYL6, SCP2, NOL8, SP140, ACIN1, LDLRAP1, DHX36, TUBA4A, RGS10, POLR2E, EIF4E2, LIPH, PPP1R18, CTNNA1, CALD1, NTAN1, FARSB, ATG16L2, FAF2, SNRPA1, LSMEM1, ERC1, SUCLG1, NCOA7, BCCIP, CCDC12, LDAF1, CCNL1, SIAE, RPL14, NRGN, PRTFDC1, ACOT7, NAAA, RFC4, CCNY, CRLF3, RPL13A, AP3S1, HDDC2, BARD1, EIF3A, RPS14, CSNK1A1, CYTH4, COXFA4, CCDC186, UGP2, FXYD3, GTF2H5, YWHAH, BNIP3L, FKBP8, TPI1, SEC14L1, ATP6V0E1, SEPTIN7, GSTM4, PPT1, SRSF11, RIOK3, GNG2, HSP90AA1, POLR2B, DEDD, PPA1, HMGB2, MGLL, SLC50A1, ATOX1, RIT1, DIAPH2, SMAD2, GFI1B, ARHGAP15, C12orf57, ZYX, CALU, TAGAP, NDE1, TMEM40, HLA-DMB, PRKAR2B, FCGRT, TARS2, EMG1, TDG, INIP, DENND5A, SFXN3, EIF5B, CCDC141, HBG1, TRPV2, COPS3, MEA1, AUP1, GSTM5, SSR4, CNTRL, MEPCE, STARD3NL, RACK1, ZDHHC12, PIBF1, LTAP1, ZNF185, EIF3E, TGFB1I1, INPP5B, CCT5, ARAF, AGGF1, EPC1, DGKG, SH2D2A, FNBP4, CD69, ZNF346, ADAM9, AKAP13, R3HCC1, PCP2, PSAP, CFAP36, TGOLN2, HOMER2, FECH, TKFC, BEND2, ZNFX1, RPL5, AP1G2, TAF1D, EHD3, DDX21, BDP1, F13A1, YWHAE, PYHIN1, UBL5, MMRN1, H3-3B, TMF1, NSMAF, USP7, PTCRA, SPIDR, C1orf162, CCDC88A, SART1, LAMTOR1, NPTN, GP9, AFF4, MTMR2, DCLRE1C, MYO1G, SLC25A6, PSMD2, CNN1, DYNC1H1, CLIC3, SMPD1, TFIP11, STAU2, CGRRF1, GZMH, CREBBP, CDKL1, PRDX2, TPM4, GLUL, NAPG, PBLD, DDX18, PPIB, UBXN1, MRPS23, TMX2, ANKRD36C, ZFAND5, LYPLA1, PPP1R2, RNMT, ABHD4, PRMT2, NSMCE1, RPL31, GIGYF2, GSTM3, NCKIPSD, PHAX, TIMP1, VPS13D, TMEM164, LRP1, SERPING1, HARS2, C21orf58, PTCD3, MKNK1, RPL27A, CHD6, PLCB2, UBAC2, SAMM50, SPOCD1, EIF2AK4, UBL7, RPL21, SHOC2, CCT4, ENTPD5, MCM3, PNPT1, PCYT1B, TSPYL2, BAP1, DPY30, GSN, MICAL1, NOAZFP, ATP1A1, TRMT112, AP2S1, BSG, STAB1, SNX3, RSU1, SERPINB9, C1orf198, SP110, SIGIRR, CMC2, RSRP1, S100A6, TES, CD4, ALDH9A1, CEP44, PYGL, HBD, DENND1C, KDM4C, HSPA5, PTPN4, PEAR1, TMEM208, ZER1, MRPL37, CAPN2, ATP6AP2, SNRNP27, XK, EIF4B, PPBP, UPF3B, HNRNPD, SMG1, HNRNPM, CHD2, CORO1A, SEPTIN2, RPL37, UTP6, HIBCH, RABAC1, CLK1, HBG2, CASP4, CUL2, SH3GLB1, FGR, RPAIN, TPP1, RHOT2, BEST3, CDC37, PPP6R1, DDOST, ERMARD, ANO2, TUBG2, NDUFAB1, RPL11, MYO9A, RPS23, MTOR, ARHGEF12, DAP3, ID2, QARS1, GNAS, CAPN1, PADI4, SQSTM1, SMARCA2, PLAAT4, SRSF5, UBR1, SPAG7, BCAP31, AGO1, PRUNE2, CBLB, PRKAR1A, AP1M2, LTB, COX7C, ACAP1, MSL3, DDX10, HSD17B12, TUBB4B, TMEM167A, SFPQ, CD63, NOL4L, ENO2, EIF2B3, NUP205, UBE2R2, GPI, TARDBP, ANXA1, ACTN1, EIF4G1, RPS29, PTGES3, CA1, CORO1C, CEP152, FCRL6, ITSN2, SLC4A1AP, FSTL1, DAP, UXS1, RPL30, DUSP6, YLPM1, ABCC4, DENND2D, ILF3, MCM2, NCKAP1L, PWP1, ARHGAP6, RBM39, SRPRA, GLG1, CST3, ENO1, TRAPPC9, BLOC1S6, SCAPER, SASH3, SUSD3, HNRNPA1, ARL2, WAS, PROS1, MCM7, SYF2, ZDHHC4, SMC1A, H2AC6, CALR, EEF1A1, CD53, PPP2R2A, ARL15, N4BP2L1, ANAPC5, SLC40A1, ABCB7, RSRC2, SF3A3, MCUR1, NUP153, MAST4, RFXANK, CFP, RBM26, EIF3D, RPL34, WDR46, PPIG, C12orf76, VAMP4, EIF3G, CST7, PFDN5, TFAM, RPLP1, STK40, QRICH1, PGD, SEC11A, TCIRG1, HACD4, ARID3B, CHD8, RBBP4, TBC1D10C, STAT6, HSPE1, MFF, UQCRB, C1GALT1, FRG1, ATP2C1, UNC13D, COTL1, TMSB15A, KRI1, SCOC, L3MBTL3, CD3G, MTF2, UBQLN1, MTHFD1, ARPP19, ARL6IP5, RPS20, PIK3IP1, CAMK4, SLC66A3, NDUFB2, ABCF3, UVRAG, PRKCB, ACCS, ARHGAP9, ACTR10, ANKRA2, INPP5D, KATNAL1, PPP1R21, ITGB1, CXCL5, STMP1, ESF1, VPS13B, ETFRF1, PRDX1, GNPTAB, GCC2, NQO2, PSMB10, HLA-F, LIMD2, SUPT16H, NFKBIA, RPSA, CSDE1, NKG7, ARF1, PSMB4, AGBL5, RPLP0, AMN1, IK, CD79B, NR3C1, STAT4, ANXA7, NDUFS4, ARRB1, RPL8, NUP42, PFDN2, USP3, MAP1A, MAP3K7CL, SUN1, COPZ1, TTC14, PLEKHO1, TEX264, PFDN4, AGPAT1, MORC1, ATP6V0D1, NAGK, ECM1, TMBIM1, IRF3, CSF3R, GRK2, RAB7A, ANKRD26, TPGS2, SF3B1, TRAPPC2L, NUP214, PPFIA1, STX7, TNKS2, PHB2, MRPL9, PEF1, TCF7, THBS1, RBM6, PDGFC, NIFK, LUC7L, IPO5, FAF1, STRAP, RABEP1, STX8, H2BC11, RSPRY1, UFD1, GP6, CD74, NUCB1, IGSF6, BAG6, ANKRD28, LXN, LYPLAL1, CNIH4, MAPRE2, HEATR1, THOC6, FBXW5, RASSF4, DNAJC4, CDC42SE2, RTN2, PSIP1, SAT1, OR2B6, SNRPD2, PBRM1, USP25, ENKUR, RPS3A, ATIC, MOB1A, NOB1, CCND3, GPX1, RAB5B, SRGN, MYEOV, ITGB2, TMC6, PRPF40A, CNBP, ERGIC3, CMBL, SMARCA4, ODF2L, PGGHG, HCLS1, DGKA, MRPL52, PDK3, ABHD5, ACSBG1, GFM1, SETDB2, SDCBP, SLC20A1, GPR108, LY6E, CTSA, NFKB1, ELOVL7, CDC40, SLC25A36, RNPC3, PPIH, SLC44A2, ARMCX6, RILPL1, SETD5, SELENOS, MTPN, MTIF2, GPATCH11, KIFAP3, LMAN1, DDX5, TUT4, DCUN1D1, CD151, MRPS5, MON2, ALOX12, INSIG1, ASH1L, PHF3, RDH11, EIF3B, CAPZB, ANKRD13D, TXN, NDUFB1, ITGAL, USP39, SNX6, FSAF1, GUCY1B1, ARLN, NELFCD, GLRX, VPS11, MZB1, LMAN2, VCAN, NDRG3, FIP1L1, BAD, BRD8, RHEB, PHB1, SMS, WDFY4, RAD23A, DNAJC19, SELENOT, ZSWIM7, PLA2G4C, L3MBTL1, TOM1, CDKN1A, GOLGA7, ARHGDIB, OAZ1, TSC22D1, ATP9A, PNN, KANSL3, DPP4, SPEN, HSPA8, GGA1, PIK3CD, DBNL, EIF4G2, FOSL1, HSDL1, IQGAP1, CRLS1, IFI16, ARHGAP30, DHX16, DOK2, MCTS1, B4GALT3, LRRK2, EAPP, POC1B, BRD2, RPS12, IFI27L1, HK1, UQCRC1, CLEC16A, PRDX4, MRPL39, GUK1, SLFN5, LGALS8, CARD8, BBOF1, EMC7, EMCN, VPS28, FAXDC2, RPA3, ST6GAL1, VAMP8, SNAP23, MCUB, TRIM58, TRAPPC4, PTPN12, ANKRD44, MTRF1L, TOMM7, PLEKHB2, IL27RA, VNN1, MTERF4, MOB2, MMP1, SIVA1, ZNF438, MLXIP, RPF1, ADA2, HERPUD1, TUBB1, IFRD1, NSD3, SLC38A1, GTF2F2, MITF, PRELID2, TMEM154, HSPB1, UBA2, NSMCE4A, MRPS7, CAPN11, ACCSL, GTF2F1, MLH3, NT5C3A, EEF1B2, PFN1, TIA1, RABGAP1L, ARSA, RPS11, ECE1, ZCCHC17, UPF3A, CD163, DPCD, APOBEC3C, HIPK2, TSC22D3, NSA2, RGS6, KIN, SEC23A, FAM177A1, ISG20, PARP8, FHL1, LRP10, RANBP2, PUM1, TMEM219, PTP4A2, TOLLIP, HELQ, RPL35, HEXB, HSBP1, RPL24, SFSWAP, RBX1, UBXN2A, ABCF1, MARCHF6, DKC1, RPL35A, TTC39B, RPL36AL, HBE1, UBE2B, MRPL21, H2BC12, CEP57L1, AKIRIN2, PHACTR2, REV1, CCNL2, TUBB2A, AP3D1, NGDN, TRRAP, ARHGAP18, NBDY, TNFSF13B, TREML1, RAB37, PDLIM1, CTDSPL2, EIF2B2, SEC61B, MPIG6B, ACTG1, CAPN8, UCP2, ATP5ME, CNOT8, JMJD1C, KLRF1, WDR33, COP1, CRELD1, ERCC3, PNP, BRD7, BOD1L1, ZC3HAV1L, CRAT, M1AP, LDHB, DYNLT3, SLC25A30, FUS, NASP, F8, STING1, SNAP29, APOBEC3G, SLC6A6, CGGBP1, HAX1, C12orf75, TPM3, STK17B, SSRP1, RPUSD3, ETFA, SMC6, TNFSF10, NDFIP1, SRRM2, STAT3, AP1S2, PA2G4, BROX, TPR, CPQ, SNRPE, CIB1, REST, GOLT1B, MPL, RNPS1, CMIP, ARG2, SPG11, RGS18, PRDX6, RASA3, DRG2, RPS4X, EBNA1BP2, DMAP1, TRAM1, UBL4A, CHD1L, TTN, TMEM140, SF3B2, GNL3, RPL28, ATP5PF, PALS2, ATP5MC1, LARS1, POLR1C, PLA2G12A, ATP6V1A, DNAJC17, INF2, BIN3, G3BP2, TUBA1B, MORF4L2, CETP, RHAG, PBXIP1, CAV2, COMMD6, SON, RPS26, MAP4K1, ATG9A, MTFR1L, S100A4, LAMP2, AIMP1, DHX15, NRDC, NDUFB11, ATP5F1E, HPSE, NLRP1, NLRC5, TRAPPC3L, CLK4, STX4, SLC25A38, SBDS, UBE4A, MADD, CHMP1A, MBNL3, DYNLL1, EPS15L1, MYL12B, RPS8, RPS15A, PHF21A, VIL1, PDIA4, CPNE5, GART, UFL1, ODR4, RPL3, HADH, SERPINA1, PPM1A, NNT, MRPL24, TMED4, BSDC1, ATP5MC3, ZNF106, VAPA, CD3E, NCAPD2, RPL10A, TBC1D9B, SKAP2, SLC25A3, GON4L, PRPF6, CYTIP, ARPC1B, TBC1D23, LMLN, TTC3, GABARAPL2, PTP4A1, KCTD20, CCDC174, WDR1, MYH9, CXXC1, GRAP2, RPS2, COMT, PKHD1L1, COX5B, KIF13B, PDCL3, RAP1GDS1, LTBP1, VEPH1, FUNDC2, SOS2, MISP3, GZMB, NUP88, RNF11, HMOX2, PRPF3, ANXA6, MPPE1, SHKBP1, TMOD3, GZMA, CTC1, NSUN2, NT5M, FMO5, MKRN1, MORF4L1, U2AF1, FCGR2A, TRIP11, CCR7, PLAAT1, DROSHA, RPS27A, EXOSC4, ABTB1, PYGB, PRKACB, MAP4K2, CCNDBP1, SOAT1, MICU1, AQP10, GNB5, ME1, CEP85L, TOR1AIP1, CD226, CD300A, ZBTB16, OCIAD2, MDN1, SECISBP2, PSMA5, ELP2, DMAC2L, CAMTA1, TRMT13, RBM10, HSPA14, EIF2A, PNKD, QTMAN, TMEM204, XPC, TMEM106C, C6orf62, XPNPEP1, GBP2, SPINT2, LAPTM4A, LSM2, LIMS1, METTL22, PSMC6, TLR5, SSBP2, AGO2, RPS28, ANKRD11, UBAP1, TNPO1, IFITM3, NPC2, NOP56, CDC42SE1, YTHDF2, FCGR3A, BCL2L1, CSF1R, SORD, PHTF2, KTN1, GOLGA4, GIMAP4, MTHFD2L, LTN1, ARPC2, PKN1, ARF4, RSL1D1, MGST3, EWSR1, CRBN, DOCK8, LILRB2, CLMN, CARD16, ATP6V1E1, CD44, AAMP, LYST, ATM, RBMX, UTRN, GIMAP7, ITGA4, PRPF38B, EPRS1, HERC4, ASAH1, MSRB3, NUP107, LSM7, TRIM13, SRSF7, PLP2, MIA3, TUBB6, FHL2, KHDRBS1, SELENOH, OTUD5, OXNAD1, PHIP, GTF3C6, VAMP3, NELL2, MAP3K1, GGTA1, FXYD5, OSBP2, DMTN, PGRMC1, DHX29, PTPRA, MAP3K8, LRPPRC, HSPH1, MRPL20, TDP2, GRB14, DAZAP2, ADGRG1, CREG1, TM9SF3, TAF1, LY9, POP5, TTC7B, ZC3H13, GCN1, ADSL, NINJ1, RPS7, MIIP, MBD4, SMC5, CDC42, ARHGAP26, RBM5, HLA-B, BRWD1, NDUFA5, U2SURP, NOL11, OGT, MAPK1IP1L, STXBP2, SVIP, IRF1, DUT, MCM6, FUBP1, ALG5, DPEP2, GPR137, HSP90AB1, ZFAND6, SPX, CHMP6, GNL3L, MSN, NAP1L1, SIDT2, IQCB1, ARPC1A, MAP2K3, CD82, RPL39, RNF213, SGF29, PSME2, SMOX, PHKB, NDUFA12, RPL4, HSP90B1, IMP4, AZIN1, DNAJB6, EIF3L, XPA, ARL1, RBM28, CYB5R3, CD3D, SORL1, NT5C2, CLIC4, NDUFS3, SRP72, PRKAB2, TYK2, RPAP2, PLAC8, PRKD2, HEATR5B, TMEM179B, HDAC3, MFAP1, RSPH1, MYCBP2, MED16, CPED1, NKIRAS2, EZH1, THOC1, PBDC1, SHPRH, LAPTM4B, CCDC57, RB1CC1, AP2B1, TMEM50B, ABI2, NOP53, SUPT20H, RPN1, PRKDC, R3HDM4, NRBP1, LRRFIP2, PTPA, LUC7L3, TADA3, RAB1B, EIF3F, CD99, RBL2, EIF3M, XPO6, RAC1, TAX1BP1, ITM2B, DBI, COPA, H2BC4, NUTF2, CD48, MFNG, MYL9, RALY, TCERG1, RTN3, EXOC1, NIPBL, TSPAN13, GAPDH, LY6G6F, YTHDC1, UNC50, AFAP1L2, TRIM33, CAPZA2, SYPL1, CHD1, HYAL3, CASP6, KMT2A, CNPY3, PDE2A, ZNF778, GPX4, HINT1, DCTN4, KLRC1, UBB, ICAM2, VPS26A, MPST, ATP6V1B2, UBR5, PCSK6, TUT7, TTC33, CCNG1, PFKL, TRIQK, RGS2, MED23, GPSM3, KIF22, ATP5MK, SNRPD3, PDCD11, AKAP9, DMTF1, TBC1D15, PF4V1, RAB8A, ARGLU1, SNX14, MAGED2, PCMT1, MARS1, SAFB, SCN1B, MBD5, SLC22A23, DSE, RORA, BRD4, ACER2, PSTPIP1, RPL36, PTPRE, RPL18, SNRPG, XAF1, MATR3, PAXX, PCGF5, NAE1, APEH, BIRC6, KATNB1, NOSIP, DHX30, PIP4P2, TPT1, PPIA, IFITM2, GET3, SEM1, CEBPZ, RPL23A, SMARCA5, PTTG1IP, SEC24B, RPS9, HVCN1, LANCL3, CENPC, CD79A, ACP1, CERT1, JAML, DDX60, SRPK2, PRPF39, MPP1, CAP1, EHD1, LSM8, SUMO2, IFNAR1, BABAM2, SP140L, METTL17, SGK1, HECTD1, HNRNPU, TOMM22, AKIP1, MSANTD3, PCNT, MMD, PTPRN, VPS36, TCTN3, DDX55, AAAS, ZAP70, ADI1, PTGS1, SEMA4D, TEX9, PRUNE1, BTF3L4, BST2, LRPAP1, BLTP3A, CLEC2B, GPATCH4, VDAC3, MYL12A, WDR75, OSTC, POC5, HSH2D, GLOD4, GET1, SLC11A1, PRP4K, CTTN, IDS, WDR70, GLUD1, MGAT4A, RAB28, RALGPS2, NAT10, EIF4G3, SELP, MRPS9, MFSD1, PREX1, GDE1, THRAP3
Column: mmc6.xlsx-CRC-Table_S5_related_to_Figure_2_-_Differentially_expressed_mRNAs_between_healthy_donor_platelets_and_TEPs_of_individual_tumor_types

Paper: PMC4644263 (part 3 of 12)
